Paper: PMC10630912
Source: Rummagene, which extracts columns of genes from supplementary tables. Genes are given as human symbols even where the study used another organism, and not in the table's order.

Column: Table_1.DOCX-0-Gene_Symbol
Caption: subsequently selected. The remaining variants were manually evaluated and listed in Table 2 and **Supplementary Tables S1, S2**  Click here for additional data file
Genes (155): ACKR1 ADGRE2 AGA AKAP8 ANAPC10 APAF1 APPL2 ARHGEF3 ATP6V1A BAG1 BANP BDKRB1 BPIFA1 BRCA2 BRWD1 CAPN2 CCDC177 CD244 CFH CFHR5 CFTR CHMP7 CLEC10A COLEC11 CPN1 CPNE3 CREBBP CTBP2 CUEDC2 CYB5R3 DCST1 DDRGK1 DDX51 DERA DLG5 DMAP1 DNA2 DNAJC27 DRAM2 EEF1D EIF2AK4 EPHA5 ERAP2 FBXO30 FBXW7 FGF13 FGL1 FLCN FLNC FNIP1 FZD1 GBF1 GBP2 GCA GGT5 GLI3 GRAMD1A HAND2 HAX1 HERC2 HK3 HOXD11 HPGD HSF4 HTATSF1 HTR4 IL22RA2 ILRUN IPO13 ITGB6 ITLN1 ITPR2 KLRG1 LRP6 LTK LYST MACF1 MADD MAP3K15 MED16 MMP14 MPEG1 MSH6 MTMR9 MUC1 MYO9B MYOCD MYOF NASP NOD1 NR1H3 NRP1 NSF OCIAD2 PARP3 PDLIM7 PIDD1 PIK3C2G PIK3R2 PIK3R5 PIK3R6 PLD1 PMM2 PRKD1 PTGES2 PTGS1 PTPN13 PTPN22 PTPRS RAC2 RACGAP1 RASAL3 RBBP8 RGMA RIF1 RNF187 RPA3 SCNN1A SCRIB SERPING1 SLAMF8 SLC18A2 SLC7A1 SNX30 SOS2 SPG7 SPHK2 SPNS2 STAB1 STAM2 STAP1 TBC1D5 TEC TIAM1 TIGAR TNFSF12 TNFSF12-TNFSF13 TNKS2 TOP1 TP73 TRAF7 TRNT1 TRPC3 TRPM1 TWIST1 UBR4 USP31 WDFY1 WRN ZC3HAV1 ZFHX3 ZFHX4 ZFP36L2 ZNF335 ZP4

Column: Table_1.DOCX-1-Gene_Symbol
Caption: subsequently selected. The remaining variants were manually evaluated and listed in Table 2 and **Supplementary Tables S1, S2**  Click here for additional data file
Genes (68): ABCB4 AGL ANKRD28 AOX1 ARID4B BLMH BMP1 CAD CDC42BPA CDC42BPG CEP290 CHD7 CLPTM1L CNKSR2 CNOT6 COL28A1 CPAP CRYAA CYFIP1 DDR1 DENND4C DYSF EP400 ERCC4 ESRRB EVI2A GALC GPNMB GPR146 GPR17 KLKB1 KMT5B LNPK MGA MNT MRPS17 MYH2 MYH9 MYO1C MYO1F MYO5B MYO9A NELFB NUP205 ODF1 PAICS PPM1J PRDM4 PRSS27 PTPN3 RAD50 RBM26 RCBTB2 RECQL5 RPL27 RSF1 SMC2 SREK1 SRRM5 SYNJ2 TCN2 TLX1 TRPV6 TUBAL3 VPS72 VTI1B ZNF512 ZSCAN29
